Paper: PMC3548764
Source: Rummagene, which extracts columns of genes from supplementary tables. Genes are given as human symbols even where the study used another organism, and not in the table's order.

Column: 1471-2164-13-719.nxml--5_gene
Caption: by PCR from cDNA. Of thirty predicted fusion transcripts, nine were successfully amplified (Table **1**)  Verified expressed gene fusions in the breast cancer cell line ZR-75-30 predicted from structural analysis3’PHF20L1SKAP1PCGF2CCDC49HOXB9LASP1BCAS3DEPDCENPP2NRIP1OPRD1ARHGAP32APPBP2STARD3PLXDC1CA10TIMM23RALYLACACATAC4HOXB6NFE2L1MKS1CRYBA1KIAA1429NUDCD1GPIHBP1NOVLY6HERBB2
Genes (25): APPBP2, BCAS3, BLTP2, CA3, COL14A1, DDX5, EMC2, ERBB2, GRHL2, HYLS1, NUDCD1, PGAP3, PLEC, SSH2, SUPT6H, TAOK1, TG, TIAM1, TIMM23, TMEM71, TMEM74, TRAPPC9, TRPS1, USP32, ZMYM4

Column: 1471-2164-13-719.nxml--3_gene
Genes (28): ACACA, APPBP2, ARHGAP32, BCAS3, CA10, CRYBA1, CWC25, ENPP2, ERBB2, GPIHBP1, HOXB6, HOXB9, LASP1, LY6H, MKS1, NFE2L1, NRIP1, NUDCD1, OPRD1, PCGF2, PHF20L1, PLXDC1, RALYL, SKAP1, STARD3, TAC4, TIMM23, VIRMA

Column: 1471-2164-13-719-S7.xls-Additional_File7-Unnamed_11
Caption: This strategy yielded 318 apparent genomic junctions (Additional file **7**)  Additional file 7Structural rearrangements determined by paired-end sequencing  Click here for file
Genes (85): ANGPT1, ASAP1, ASPH, AUTS2, C6orf118, CA3, CD96, CDH17, CDK18, CEP112, CFAP276, COL14A1, CSMD3, CWC25, DGAT1, DUSP14, EIF3H, EMC2, ENOX1, ENPP2, EPPK1, ERBB2, FER1L6, GLT8D2, GLTP, GRHL2, GRIK2, GSDMB, HHAT, HOXB9, HPSE2, HYLS1, IMMP2L, IQSEC3, KCNK9, MACROD2, METTL24, MID1, MTBP, MYO18A, NDRG1, NF1, NOTCH2, NUDCD1, OPRD1, OR4N2, OSTM1, OTUD7A, PCGF2, PDE4D, PDP2, PGAP3, PGBD5, PHF20L1, PLXDC1, PNMT, PPP1R16A, PPP1R1B, PRKDC, RAB2A, RAB4A, RALYL, RIMS2, RRM2B, SIRPB1, SNTB1, SNX31, SSH2, SYNRG, SYT15, TACC1, TAF2, TAOK1, TG, TIMM23, TMEM71, TMEM74, TOP1MT, TRAPPC9, TRPS1, TSNARE1, VIRMA, VPS13B, ZBTB20, ZFPM2

Column: 1471-2164-13-719-S7.xls-Additional_File7-Unnamed_13
Caption: This strategy yielded 318 apparent genomic junctions (Additional file **7**)  Additional file 7Structural rearrangements determined by paired-end sequencing  Click here for file
Genes (99): ACACA, ADCY3, AGO2, AKNAD1, APPBP2, ARHGAP23, ARHGAP39, AUTS2, BCAS3, BLTP2, BRIP1, C1QTNF9, CA10, CATSPERD, CBX1, CDH17, CDK18, CES1, CLIP2, COL14A1, CUEDC1, DDTL, DDX5, DENND2D, DEPTOR, DUSP14, EIF3E, EPHA5, EPPK1, ERBB2, FAM117A, FGF14, GNAI1, HHAT, HOXB4, HYLS1, IKZF3, ITGA3, KAT7, KCNB2, LPO, MACROD2, MID1, MTBP, MYO18A, NDRG1, NOL11, NOS2, ORMDL3, OTUD7A, PCGF2, PDE4D, PGAP3, PGBD5, PHF20L1, PKHD1L1, PLEC, PLXDC1, PNMT, PPM1D, PPP1R16A, PRPSAP1, RAB11FIP3, RAB2A, RALYL, RNF213, RTN4R, SAMD14, SIGLEC14, SIRPB1, SKAP1, SLC45A4, SMURF2, SPAG5, SRCIN1, STARD3, STK3, STXBP4, SUPT6H, SYNRG, TAOK1, TIAM1, TMEM132B, TMEM71, TNFAIP1, TRAPPC9, TXNRD2, TYRO3, UQCR10, USP32, VPS13B, WIPI1, ZBTB20, ZFP41, ZFTRAF1, ZMYM4, ZNF488, ZNF652, ZNF696

Column: 1471-2164-13-719-S7.xls-Additional_File7-Unnamed_20
Caption: This strategy yielded 318 apparent genomic junctions (Additional file **7**)  Additional file 7Structural rearrangements determined by paired-end sequencing  Click here for file
Genes (78): ANGPT1, ASAP1, ASPH, AUTS2, C6orf118, CA3, CD96, CDH17, CDK18, CEP112, CFAP276, COL14A1, CSMD3, DGAT1, EIF3H, EMC2, ENOX1, ENPP2, ERBB2, FER1L6, GLT8D2, GLTP, GRHL2, GRIK2, GSDMB, HHAT, HOXB9, HPSE2, HYLS1, IMMP2L, IQSEC3, KCNK9, MACROD2, METTL24, MID1, MTBP, NDRG1, NF1, NOTCH2, NUDCD1, OPRD1, OR4N2, OSTM1, OTUD7A, PDE4D, PDP2, PGAP3, PGBD5, PHF20L1, PLXDC1, PNMT, PPP1R16A, PPP1R1B, PRKDC, RAB2A, RAB4A, RALYL, RIMS2, RRM2B, SIRPB1, SNTB1, SNX31, SSH2, SYT15, TACC1, TAF2, TAOK1, TG, TMEM71, TMEM74, TOP1MT, TRAPPC9, TRPS1, TSNARE1, VIRMA, VPS13B, ZBTB20, ZFPM2

Column: 1471-2164-13-719-S7.xls-Additional_File7-Unnamed_21
Caption: This strategy yielded 318 apparent genomic junctions (Additional file **7**)  Additional file 7Structural rearrangements determined by paired-end sequencing  Click here for file
Genes (91): ADCY3, AGO2, AKNAD1, APPBP2, ARHGAP39, AUTS2, BCAS3, BLTP2, BRIP1, C1QTNF9, CA10, CATSPERD, CBX1, CDH17, CDK18, CES1, CLIP2, COL14A1, CUEDC1, DDTL, DDX5, DENND2D, DEPTOR, EIF3E, EPHA5, ERBB2, FAM117A, FGF14, GNAI1, HHAT, HOXB4, HYLS1, IKZF3, ITGA3, KAT7, KCNB2, LPO, MACROD2, MID1, MROH5, MTBP, MYO18A, NDRG1, NOL11, NOS2, ORMDL3, OTUD7A, PDE4D, PGAP3, PGBD5, PHF20L1, PKHD1L1, PLEC, PLXDC1, PNMT, PPM1D, PPP1R16A, PRPSAP1, RAB11FIP3, RAB2A, RALYL, RNF213, RTN4R, SAMD14, SIGLEC14, SIRPB1, SKAP1, SLC45A4, SMURF2, SPAG5, STARD3, STK3, STXBP4, SUPT6H, TAOK1, TIAM1, TMEM132B, TMEM71, TNFAIP1, TRAPPC9, TXNRD2, TYRO3, UQCR10, USP32, VPS13B, WIPI1, ZBTB20, ZFTRAF1, ZMYM4, ZNF652, ZNF696
